Paper: PMC13707772
Source: Rummagene, which extracts columns of genes from supplementary tables. Genes are given as human symbols even where the study used another organism, and not in the table's order.

Column: v1.xml-Table_2-Gene_Symbol
Genes (23): HMGCS1, SRGAP3, MACROH2A1, MT1F, RUNX1T1, MAT2A, NFKBIA, CRYAB, NAE1, MT1E, BMAL1, HSPA8, GGCX, EIF3M, SRSF1, HNRNPA2B1, EIF5, GADD45A, MARCKS, MT1X, BNIP3, NR4A2, FAM110B
